Paper: PMC9729741
Gene lists read by software from the paper's tables and supplementary files (Rummagene). Names were converted to human gene symbols, whatever the organism studied; row order is not kept.

Column: fmed-09-1032256.pdf-5-Unnamed_0
Genes (24): ALDOC, ANXA3, ARHGDIA, CALR, CMPK2, DUT, EIF3A, ENO1, HNRNPA2B1, HNRNPF, HSPD1, MYL6, NME1, NQO1, P4HB, PCBP2, PRDX6, PSMA3, PSMB3, PYCR1, RPL3, RPLP1, TCP1, YWHAH
